Paper: PMC8870772
Gene lists read by software from the paper's tables and supplementary files (Rummagene). Names were converted to human gene symbols, whatever the organism studied; row order is not kept.

Column: foods-11-00575.nxml--Target_Genes
Caption: previously was used [23]. The primer sequences for the target genes are shown in **Table 1**  RT-PCR primers used in reverse transcriptionPPAR-γReverseHMGCRSREBP-1CFASHSLATGLDGATGAPDH
Genes (6): FAS GAPDH DGAT1 HMGCR PNPLA2 LIPE
